Paper: PMC13677907
Gene lists read by software from the paper's tables and supplementary files (Rummagene). Names were converted to human gene symbols, whatever the organism studied; row order is not kept.

Column: v1.xml-TABLE_1-Gene
Genes (13): MCAM EVI2A STING1 SLC16A1 CD9 CD302 APP LIFR BST2 VAMP5 C7 SLC7A2 APMAP

Column: v1.xml-TABLE_2-Gene; DataSheet1.pdf-90-Gene
Genes (7): APP SLC7A2 EVI2A ITGBL1 DCN CD9 BST2

Column: DataSheet1.pdf-12-CD9
Genes (9): CD302 C7 APMAP BST2 MCAM SLC7A2 APP VAMP5 STING1

Column: DataSheet1.pdf-110-Gene; DataSheet1.pdf-111-Gene
Genes (5): LIFR VAMP5 SLC7A2 SLC16A1 CD9
